Gene lists read by software from the paper's tables and supplementary files (Rummagene). Names were converted to human gene symbols, whatever the organism studied; row order is not kept.

Genes (8): ACTA2, FGF1, FGF19, FGF2, FGF21, FGF7, FGF9, GAPDH
Column: 41598_2020_71688_MOESM1_ESM.docx-0-Gene
Caption: well known that TGF-β contributes to HSC activation through the upregulation of excessive ECM deposition**1**  Supplementary information

Genes (7): ACTA2, CCL2, CCR2, FGF2, GAPDH, IL6, TNF
Column: 41598_2020_71688_MOESM1_ESM.docx-1-Gene
Caption: well known that TGF-β contributes to HSC activation through the upregulation of excessive ECM deposition**1**  Supplementary information

Paper: PMC7479613
